Paper: PMC5537326
Gene lists read by software from the paper's tables and supplementary files (Rummagene). Names were converted to human gene symbols, whatever the organism studied; row order is not kept.

Column: 11060_2017_2459_MOESM2_ESM.xlsx-TruSight_Cancer_Target_Genes-TruSight_Cancer_Target_Genes
Caption: Supplementary material 2 (XLSX 11 KB)
Genes (22): SUFU NBN ALK FH GPC3 PRF1 MET RUNX1 HNF1A FANCG BRCA2 NF1 EPCAM TP53 RB1 PTCH1 ATM BRCA1 CDKN2A KIT SMAD4 CHEK2

Column: 11060_2017_2459_MOESM2_ESM.xlsx-TruSight_Cancer_Target_Genes-Unnamed_1
Caption: Supplementary material 2 (XLSX 11 KB)
Genes (71): FANCM MUTYH FANCC PRKAR1A NSD1 PHOX2B FANCE EZH2 FANCF SDHAF2 CEBPA PMS1 SBDS GATA2 FANCI RAD51C CEP57 WRN ERCC3 BLM EXT2 FANCB STK11 FLNC EXT1 SDHD DDB2 RAD51D FANCA HRAS MAX FANCD2 CDKN1C BUB1B EGFR MLH1 BRIP1 ERCC4 VHL PALB2 CDH1 CYLD SDHC TSC1 PTEN CDC73 RET AIP FANCL NF2 WT1 TSC2 ERCC5 SMARCB1 DIS3L2 RHBDF2 PMS2 RECQL4 ERCC2 APC MEN1 XPA DICER1 MSH2 SDHB XPC SLX4 BMPR1A CDK4 TMEM127 BAP1

Column: 11060_2017_Article_2459.nxml--Patient
Caption: Overall, 37 variants were detected with known or likely pathogenic effect. A total of 323**1**  Mutation profile of the eight successfully sequenced BM samples1GPC3PRF1SMAD4TP532CHEK2NBNRB13FHKIT4NF15BRCA1HNF1A6METRUNX1SUFU7BRCA2EPCAMFANCGPTCH18CDKN2A
Genes (20): HNF1A FANCG EPCAM MET KIT SMAD4 CDKN2A GPC3 BRCA2 SUFU PRF1 TP53 NF1 CHEK2 BRCA1 NBN FH PTCH1 RUNX1 RB1
